Gene lists read by software from the paper's tables and supplementary files (Rummagene). Names were converted to human gene symbols, whatever the organism studied; row order is not kept.

Genes (10): BLVRA C1GALT1 CHAC1 DDIT4 HMGCR LRRN1 MTHFD2 PIP5K1B SEC11C SESN2
Column: mmc1.docx-1-Gene_name

Genes (5): COL10A1 ITGB5 RAD9A SEMA3G SGK1
Column: mmc1.docx-2-Gene_name

Paper: PMC11617893
